Paper: PMC11211180
Gene lists read by software from the paper's tables and supplementary files (Rummagene). Names were converted to human gene symbols, whatever the organism studied; row order is not kept.

Column: 405_2024_Article_8492.nxml-Table_1-Gene
Genes (17): ACTG1, CEACAM16, COCH, DIAPH1, EYA4, GJB2, GSDME, MITF, MYH9, MYO6, NLRP3, POU4F3, PTPRQ, TBC1D24, TECTA, TMC1, WFS1

Column: 405_2024_Article_8492.nxml-Table_1-DFN_locus
Genes (13): CEACAM16, COCH, DIAPH1, EYA4, GJB2, GSDME, MYH9, MYO6, NLRP3, POU4F3, PTPRQ, TBC1D24, TMC1

Column: 405_2024_8492_MOESM1_ESM.pdf-1-Locus_OMIM
Genes (26): CCDC50, CD164, CEACAM16, COCH, COL11A1, COL11A2, CRYM, DIAPH1, EYA4, GJB2, GJB3, GJB6, GRHL2, GSDME, HOMER2, KCNQ4, KITLG, LMX1A, MCM2, MYH14, MYH9, MYO6, MYO7A, NLRP3, OSBPL2, P2RX2

Column: 405_2024_8492_MOESM1_ESM.pdf-1-Gene_Symbol
Genes (34): ACTG1, ATP2B2, CCDC50, CD164, CEACAM16, COCH, COL11A1, COL11A2, CRYM, DIAPH1, DMXL2, EYA4, GJB2, GJB3, GJB6, GRHL2, GSDME, HOMER2, IFNLR1, KCNQ4, KITLG, LMX1A, MAP1B, MCM2, MYH14, MYH9, MYO3A, MYO6, MYO7A, NLRP3, OSBPL2, P2RX2, PDE1C, PLS1

Column: 405_2024_8492_MOESM1_ESM.pdf-1-HGNC
Genes (30): ACTG1, ATP2B2, CCDC50, CD164, CEACAM16, COCH, COL11A1, COL11A2, CRYM, DIAPH1, DMXL2, EYA4, GSDME, HOMER2, IFNLR1, KCNQ4, KITLG, LMX1A, MAP1B, MCM2, MYH14, MYH9, MYO3A, MYO6, MYO7A, NLRP3, OSBPL2, P2RX2, PDE1C, PLS1

Column: 405_2024_8492_MOESM1_ESM.pdf-2-DFNA15
Genes (9): DIABLO, PTPRQ, REST, SIX1, SLC17A8, TBC1D24, TJP2, TMC1, TNC

Column: 405_2024_8492_MOESM1_ESM.pdf-2-POU4F3
Genes (15): DIABLO, PTPRQ, REST, RIPOR2, SCD5, SIX1, SLC12A2, SLC17A8, TBC1D24, TECTA, TJP2, TMC1, TNC, TRRAP, WFS1

Column: 405_2024_8492_MOESM1_ESM.pdf-2-HGNC_9220
Genes (14): PTPRQ, REST, RIPOR2, SCD5, SIX1, SLC12A2, SLC17A8, TBC1D24, TECTA, TJP2, TMC1, TNC, TRRAP, WFS1
